Paper: PMC13656582
Gene lists read by software from the paper's tables and supplementary files (Rummagene). Names were converted to human gene symbols, whatever the organism studied; row order is not kept.

Column: 13024_2026_978_MOESM2_ESM.xlsx-Pseudobulk_hMG_upstream-Upstream_Regulator
Genes (22): ARID1A, DSCAM, EDN1, ETV6, IFNA2, IGF1R, KLF6, LIF, MITF, MUC1, MYB, MYOD1, NR4A3, PML, PPARGC1A, PTGS2, RNASEH2B, SP110, SSTR2, TGFB1, TP63, TRAF2
